Paper: PMC5379538
Gene lists read by software from the paper's tables and supplementary files (Rummagene). Names were converted to human gene symbols, whatever the organism studied; row order is not kept.

Column: 13148_2017_Article_331.nxml--Unnamed_2
Caption: to distinguish GBM IDH mutant from IDH WT samples at a threshold value of 2.69**4**  List of the 13 CpG methylation signatures for GBM IDH mutant versus IDH WT in the training set and validation set (GSE36278)Gene namePCDP1LOC144571PRR18YPEL4SRRM3GLULOBFC2AATP5G2TUBA4BCHADL
Genes (9): ATP5MC2 CFAP221 CHADL GLUL NABP1 PRR18 SRRM3 TUBA4B YPEL4
